Source: Rummagene, which extracts columns of genes from supplementary tables. Genes are given as human symbols even where the study used another organism, and not in the table's order.

Genes (13): METTL14, ALKBH5, YTHDC1, VIRMA, RBM15, FTO, ZC3H13, METTL3, YTHDF2, YTHDC2, WTAP, YTHDF1, HNRNPC
Column: fgene-11-00863.nxml--Gene_symbol
Caption: tissue samples from the TCGA database. Information on these m6A regulators is shown in **Table 1**  Information on 13 m6A regulatorsHNRNPCYTHDC1YTHDC2YTHDF1YTHDF2KIAA1429METTL3METTL14RBM15WTAPZC3H13ALKBH5FTO

Paper: PMC7438782
